Source: Rummagene, which extracts columns of genes from supplementary tables. Genes are given as human symbols even where the study used another organism, and not in the table's order.

Genes (1078): AAR2 AARS1 AASDHPPT ABCE1 ABCF1 ABCF2 ACAT1 ACAT2 ACOT7 ACP1 ACTG1 ACTN4 ACTR2 ADAR ADSL ADSS2 AHCY AHNAK AHSA1 AIFM1 AIMP1 AIP AKAP8L AKR1B1 ALDH18A1 ALDOC ALKBH5 ALYREF ANP32A ANP32B ANP32E ANXA1 ANXA11 ANXA7 AP2M1 AP3D1 APEX1 API5 APRT AQR ARF4 ARF5 ARGFX ARID1B ARIH1 ARPC1A ARPC3 ASNS ATAD3A ATP1A1 ATP2A2 ATP5F1C ATP5PD ATP5PO ATP6V1A ATP6V1B2 ATP6V1C1 ATP6V1E1 ATXN2 ATXN2L AURKB BAG2 BAG4 BANF1 BAZ1B BCAP31 BCAS2 BCCIP BCLAF1 BRD2 BTF3 BTF3L4 BUB3 BUD23 BUD31 BYSL C19orf84 C1QBP C9orf78 CACYBP CAD CALML5 CAMK2D CAND1 CANX CAP1 CAPRIN1 CAPZA1 CAPZB CARD8 CARHSP1 CARM1 CBFB CBLL1 CBX3 CCAR1 CCAR2 CCDC12 CCT3 CCT4 CCT6A CCT7 CCT8 CDC37 CDC40 CDC45 CDC5L CDC73 CDK4 CDK6 CDKN2AIP CDV3 CELF1 CELF2 CENPV CGGBP1 CHD4 CHERP CHMP4B CHORDC1 CHTOP CIAO1 CIAPIN1 CIRBP CKAP4 CKAP5 CLIC1 CLTC CLUH CMBL CMPK1 CNBP CNOT1 COL1A2 COLGALT1 COPA COPB1 COPB2 COPE COPS3 COPS4 COPS6 COPS7A COPZ1 CPNE1 CPNE3 CPSF1 CPSF3 CPSF4 CPSF6 CPSF7 CPVL CRKL CS CSE1L CSK CSNK2A2 CSTB CSTF1 CSTF2 CSTF2T CSTF3 CTBP1 CTBP2 CTNNBL1 CTPS1 CTR9 CUL1 CUL2 CUL3 CUL4A CUTC CWC27 CWF19L1 CYB5R3 CZIB DAP3 DARS1 DBR1 DCAF7 DCD DCHS2 DCTPP1 DDB1 DDI2 DDOST DDX1 DDX17 DDX20 DDX21 DDX23 DDX42 DDX46 DDX6 DEK DENR DFFA DHCR7 DHX15 DHX30 DHX36 DHX57 DHX8 DHX9 DIDO1 DIMT1 DKC1 DLAT DLD DNAJA2 DNAJB6 DNAJC2 DNAJC7 DNAJC8 DNM1L DNMT1 DPF2 DPH2 DRG1 DRG2 DSC1 DSG1 DUS3L DUSP11 DYNC1H1 DYNC1I2 ECHS1 EDF1 EEF1D EEF1G EEF2 EIF2A EIF2B1 EIF2B2 EIF2B3 EIF2B5 EIF2S1 EIF2S2 EIF3D EIF3E EIF3F EIF3G EIF3I EIF3K EIF3L EIF3M EIF4A1 EIF4B EIF4E EIF5 EIF5B EIF6 ELAC2 ELAVL1 EMD EMG1 ENO1 EPPK1 EPRS1 ERH ERLIN2 ESD ETF1 ETFA EWSR1 EXOSC10 EXOSC2 EXOSC4 EXOSC9 EYA4 FABP5 FADD FAF2 FAIM FAM120A FAM50A FARSB FASN FASTKD4 FAU FBL FDPS FEN1 FH FHL1 FIP1L1 FKBP3 FKBP4 FLAD1 FMR1 FRG1 FSCN1 FUBP1 FUS FXR1 FXR2 G3BP2 GADD45GIP1 GAR1 GART GATAD2A GBE1 GCLM GDI1 GDI2 GEMIN2 GEMIN4 GEMIN5 GFM1 GFPT1 GINS3 GLMN GLRX3 GLUD1 GMPS GNAS GNL3 GPI GPS1 GRB2 GRN GRPEL1 GRSF1 GSPT1 GSTP1 GTF2F1 GTF2I GTF3C3 GTF3C4 GTF3C5 GTPBP1 GTPBP4 GYS1 H1-0 H1-10 H1-2 H3-7 H3C15 HACD3 HADHA HADHB HAT1 HBS1L HCFC1 HDAC2 HDGF HDLBP HINT1 HK1 HLTF HMGB2 HMGCS1 HMGN2 HNRNPA0 HNRNPA3 HNRNPAB HNRNPC HNRNPDL HNRNPH1 HNRNPH2 HNRNPK HNRNPL HNRNPLL HOXA5 HP1BP3 HSD17B10 HSD17B12 HSD17B4 HSP90AB1 HSPA4L HSPBP1 HSPD1 HSPH1 HTATSF1 IFIT5 IFRD1 IGF2BP1 IGF2BP2 IGF2BP3 ILF2 ILF3 IMMT IMPDH2 IPO4 IPO7 IPO9 JPH2 KARS1 KHDRBS1 KHDRBS3 KHSRP KIF2A KLF4 KPNA1 KPNA2 KPNA3 KPNA6 KPNB1 KRT6B KTN1 LANCL1 LARP1 LARP4 LARP7 LARS1 LASP1 LBR LDB1 LDHB LGALS3BP LIN28B LMAN1 LMNA LMNB1 LRPPRC LRRC40 LRRC47 LRRC59 LRRFIP1 LSM11 LSM12 LSM2 LSM3 LSM4 LSM5 LSM8 LTA4H LUC7L LUC7L2 LYAR LYPLAL1 MACROH2A1 MACROH2A2 MAGED2 MAP4 MAPK1 MAPRE1 MARCKS MAT2A MAZ MBD3 MBNL1 MCM2 MCM4 MCM5 MCM6 MCM7 MCMBP MCTS1 MDC1 MDH2 MED23 MEPCE METAP2 METTL3 MFAP1 MIF MKI67 MLF2 MMS19 MOCS3 MORF4L2 MOV10 MRPL1 MRPL11 MRPL14 MRPL24 MRPL3 MRPL38 MRPL39 MRPL4 MRPL41 MRPL44 MRPL46 MRPL47 MRPL49 MRPL50 MRPS21 MRPS22 MRPS26 MRPS27 MRPS9 MSH2 MSI1 MSI2 MTA2 MTDH MTHFD1 MTREX MYCBP MYH10 MYH9 MYL6 MYO1E NAA25 NAP1L1 NAP1L4 NAPA NARS1 NASP NAT10 NCAPD2 NCAPG NCAPH NCBP1 NCOA5 NDUFS1 NEFM NELFB NFS1 NHLRC2 NHP2 NLE1 NMD3 NME1 NMT1 NNT NOB1 NOLC1 NONO NOP2 NOP56 NOP58 NOSIP NPEPPS NPM1 NSF NSMCE1 NSUN2 NSUN5 NUCLEOLIN NUDCD2 NUDT16L1 NUDT21 NUFIP2 NUP107 NUP155 NUP205 NUP43 NUP93 NUTF2 NXF1 NYNRIN OAT OGFR OGT OPA1 OSTF1 PA2G4 PABPC4 PABPN1 PAF1 PAFAH1B1 PAICS PARP1 PCBP1 PCBP2 PCF11 PCLAF PCMT1 PCNA PDAP1 PDCD4 PDCD5 PDCD6 PDCD7 PDE12 PDHB PDIA6 PDLIM3 PDS5A PEF1 PEG10 PES1 PFDN1 PFDN2 PFDN5 PFKL PFKP PFN1 PFN2 PGAM5 PGD PHAX PHB2 PHF3 PHF5A PHF6 PHIP PIN1 PIN4 PLRG1 PLS3 PMM2 PNN POLD1 POLD2 POLR1C POLR2A POLR2B POLR2C POLR2E POLR2H POLR2I POLR3C POP1 PPA2 PPHLN1 PPIE PPIG PPIH PPIL1 PPIL2 PPIL4 PPM1G PPP1CA PPP1CC PPP1R8 PPP2R1A PPP2R2A PPP2R5D PPP4C PPP5C PPWD1 PQBP1 PRCC PRDX1 PRDX3 PRIM1 PRKCD PRKDC PRMT3 PRMT5 PRPF19 PRPF3 PRPF31 PRPF39 PRPF4 PRPF40A PRPF6 PRPF8 PRRC2A PRRC2C PSIP1 PSMA2 PSMA3 PSMA4 PSMA5 PSMA6 PSMB1 PSMB4 PSMB6 PSMC1 PSMC2 PSMC3 PSMC4 PSMC5 PSMD1 PSMD10 PSMD11 PSMD12 PSMD13 PSMD14 PSMD3 PSMD6 PSPC1 PTBP1 PTBP2 PTCD3 PTGES3 PUF60 PUM1 PUM2 PURA PURB PYGL PYM1 QKI QRICH1 RAB10 RAB14 RAB1A RAB35 RAB3GAP2 RAB5C RAB6A RAB7A RACK1 RAD23B RAD50 RADX RAE1 RALY RAMAC RAN RANBP1 RANBP2 RANBP3 RANGAP1 RARS1 RAVER1 RAVER2 RBBP4 RBBP6 RBBP7 RBBP9 RBM12B RBM14 RBM15 RBM17 RBM22 RBM25 RBM26 RBM3 RBM33 RBM4 RBM42 RBM45 RBM5 RBM6 RBM7 RBMS1 RBMX RBMXL1 RBX1 RCC1 RCC2 RDH11 RDX RECQL RFC2 RFC3 RFC4 RFC5 RIF1 RIOX2 RNASEH2B RNF113A RNF2 RNF20 RNF40 RNH1 RNMT RO60 RPA1 RPA2 RPA3 RPL10 RPL10A RPL11 RPL13 RPL14 RPL15 RPL18 RPL18A RPL19 RPL21 RPL22 RPL23 RPL23A RPL27 RPL28 RPL29 RPL30 RPL31 RPL32 RPL34 RPL35 RPL35A RPL36 RPL37 RPL37A RPL38 RPL4 RPL5 RPL6 RPL8 RPL9 RPLP1 RPLP2 RPN1 RPN2 RPRD1B RPRD2 RPS11 RPS12 RPS13 RPS14 RPS15 RPS16 RPS17 RPS18 RPS19 RPS20 RPS21 RPS23 RPS24 RPS25 RPS27L RPS28 RPS29 RPS3 RPS3A RPS5 RPS6 RPS7 RPS8 RPS9 RRM1 RSL1D1 RTCA RTCB RTF1 RTRAF RUVBL1 RUVBL2 S100A10 SAFB SAMHD1 SAMM50 SAP18 SART1 SART3 SBDS SBSN SCAF11 SCAMP3 SDCBP SDHA SEC13 SEC16A SEC22B SEC23A SEC23B SEC23IP SEC24B SEC24C SEC63 SETD2 SF1 SF3A1 SF3A2 SF3A3 SF3B1 SF3B3 SF3B4 SF3B5 SF3B6 SFPQ SFXN1 SFXN4 SIRT1 SKIC8 SKP1 SLC16A1 SLC1A5 SLC25A1 SLC25A11 SLC25A13 SLC25A3 SLC25A4 SLC25A5 SLC25A6 SLC3A2 SLK SLTM SLU7 SMARCA4 SMARCA5 SMARCC1 SMARCC2 SMARCD2 SMARCE1 SMC3 SMC4 SMNDC1 SMU1 SND1 SNRNP200 SNRPA SNRPA1 SNRPB2 SNRPC SNRPD1 SNRPD2 SNRPD3 SNRPF SNU13 SNW1 SNX3 SNX9 SON SP3 SPCS2 SPECC1 SPTBN1 SRBD1 SRI SRM SRP14 SRP54 SRP68 SRPRA SRRM1 SRRT SRSF1 SRSF7 SRSF9 SS18L1 SSB SSBP1 SSRP1 STAU1 STMN1 STOML2 STRAP STT3B STUB1 SUGT1 SUMO1 SUPT16H SUPT5H SUPT6H SYNCRIP TAF15 TAGLN2 TALDO1 TARS1 TBCA TBCB TBCE TBL1XR1 TBL2 TBPL1 TCEA1 TCERG1 TCP1 TECR TES TFAM TFIP11 TFRC THOC1 THOC3 THRAP3 TIA1 TIAL1 TIGAR TIMM13 TIMM50 TIPRL TLN1 TMA16 TMED10 TMPO TMSB4X TNPO1 TNPO3 TOE1 TOMM34 TOP1 TOP2A TOP2B TP53RK TPR TPT1 TRAP1 TRIM28 TRIP13 TRIR TRMT1 TRMT10C TRMT1L TRMT6 TRNAU1AP TSG101 TSLIG2 TSLIG3A TSLIG3B TSN TSR1 TTC9C TTLL12 TUBA1C TUBB6 TUBB8 TUFM TWF1 TXLNA TXLNG TXN TXNDC17 TXNL4A U2AF1 U2AF2 U2SURP UBA2 UBAP2L UBE2I UBE2M UBE2S UBE2T UBE3A UBL5 UBTF UBXN7 UGDH UHRF1 UPF1 UQCRC1 UQCRC2 UROD USP10 USP11 USP15 USP16 USP39 USP5 USP7 USP9X UTP18 VARS1 VBP1 VDAC1 VDAC2 VDAC3 VIRMA VRK1 VTA1 WARS1 WBP11 WDR12 WDR18 WDR3 WDR33 WDR5 WDR70 WDR77 XPA XPO1 XPO5 XPO7 XPOT XRCC5 XRCC6 XRN1 XRN2 XTBD1 YARS1 YBX1 YIPF5 YTHDC1 YTHDC2 YTHDF1 YTHDF2 YWHAG YWHAH YWHAQ YWHAZ YY1 ZC3H11A ZC3H15 ZC3H4 ZC3HAV1 ZC3HAV1L ZCCHC3 ZCCHC8 ZFR ZMAT2 ZNF207 ZNF326 ZNF346 ZNF384 ZNF598 ZNF622 ZNF638 ZNHIT6 ZRANB2
Column: 12964_2023_1118_MOESM2_ESM.xlsx-all_feature_table-Gene_names; 12964_2023_1118_MOESM2_ESM.xlsx-Sheet1-Gene_names
Caption: locus. A Candidate proteins, putatively involved in MICA regulation (full list see Supplement Table S**1**)  Additional file 2

Genes (1419): AAR2 AARS1 AASDHPPT ABCE1 ABCF1 ABCF2 ACAT1 ACAT2 ACIN1 ACLY ACOT7 ACP1 ACSL3 ACTA1 ACTB ACTG1 ACTL6A ACTN4 ACTR1A ACTR2 ADAR ADRM1 ADSL ADSS2 AGO2 AHCY AHCYL1 AHNAK AHSA1 AIFM1 AIMP1 AIMP2 AIP AKAP8 AKAP8L AKR1A1 AKR1B1 ALDH18A1 ALDOA ALDOC ALKBH5 ALYREF ANP32A ANP32B ANP32E ANXA1 ANXA11 ANXA2 ANXA5 ANXA7 AP2B1 AP2M1 AP3D1 APEX1 API5 APRT AQR ARCN1 ARF3 ARF4 ARF5 ARGFX ARGLU1 ARHGDIA ARID1A ARID1B ARIH1 ARPC1A ARPC3 ASNS ATAD3A ATG4B ATIC ATP1A1 ATP2A2 ATP5F1A ATP5F1B ATP5F1C ATP5PB ATP5PD ATP5PO ATP6V1A ATP6V1B2 ATP6V1C1 ATP6V1E1 ATP6V1G1 ATXN2 ATXN2L AURKB BAG2 BAG4 BANF1 BAZ1B BCAP31 BCAS2 BCCIP BCLAF1 BOLA2 BPNT1 BRD2 BRIX1 BTF3 BTF3L4 BUB3 BUD23 BUD31 BYSL BZW1 C19orf84 C1QBP C9orf78 CA2 CACYBP CAD CALM3 CALML5 CAMK2D CAND1 CANX CAP1 CAPRIN1 CAPZA1 CAPZB CARD8 CARHSP1 CARM1 CBFB CBLL1 CBR1 CBX3 CBX5 CCAR1 CCAR2 CCDC12 CCDC124 CCT2 CCT3 CCT4 CCT5 CCT6A CCT7 CCT8 CDC37 CDC40 CDC45 CDC5L CDC73 CDK1 CDK2 CDK4 CDK6 CDKN2A CDKN2AIP CDV3 CELF1 CELF2 CENPV CFL1 CGGBP1 CHD4 CHERP CHMP4B CHORDC1 CHTOP CIAO1 CIAPIN1 CIRBP CKAP4 CKAP5 CKB CLIC1 CLTC CLUH CMBL CMPK1 CNBP CNOT1 COL1A2 COLGALT1 COPA COPB1 COPB2 COPE COPG1 COPS3 COPS4 COPS6 COPS7A COPZ1 CPNE1 CPNE3 CPSF1 CPSF3 CPSF4 CPSF6 CPSF7 CPVL CRKL CRNKL1 CS CSDE1 CSE1L CSK CSNK1A1 CSNK1E CSNK2A1 CSNK2A2 CSNK2B CSTB CSTF1 CSTF2 CSTF2T CSTF3 CTBP1 CTBP2 CTNNBL1 CTPS1 CTR9 CTTN CUL1 CUL2 CUL3 CUL4A CUTC CWC15 CWC27 CWF19L1 CYB5R3 CZIB DAP3 DARS1 DAZAP1 DBR1 DCAF7 DCD DCHS2 DCTN1 DCTN2 DCTPP1 DDB1 DDI2 DDOST DDX1 DDX17 DDX19B DDX20 DDX21 DDX23 DDX39A DDX39B DDX3X DDX42 DDX46 DDX47 DDX5 DDX6 DEK DENR DFFA DHCR7 DHFR DHX15 DHX16 DHX30 DHX36 DHX57 DHX8 DHX9 DIDO1 DIMT1 DIS3 DKC1 DLAT DLD DNAAF5 DNAJA1 DNAJA2 DNAJB6 DNAJC2 DNAJC7 DNAJC8 DNAJC9 DNM1L DNMT1 DPF2 DPH2 DRG1 DRG2 DSC1 DSG1 DSP DUS3L DUSP11 DYNC1H1 DYNC1I2 DYNC1LI1 DYNLL1 DYNLRB1 ECHS1 ECI1 ECPAS EDF1 EEF1A1 EEF1B2 EEF1D EEF1E1 EEF1G EEF2 EFTUD2 EIF1 EIF1AX EIF2A EIF2B1 EIF2B2 EIF2B3 EIF2B4 EIF2B5 EIF2S1 EIF2S2 EIF2S3 EIF3A EIF3B EIF3C EIF3D EIF3E EIF3F EIF3G EIF3H EIF3I EIF3J EIF3K EIF3L EIF3M EIF4A1 EIF4A3 EIF4B EIF4E EIF4G1 EIF4G2 EIF4H EIF5 EIF5A EIF5B EIF6 ELAC2 ELAVL1 ELAVL2 ELP1 EMD EMG1 ENO1 EPPK1 EPRS1 ERH ERLIN2 ESD ETF1 ETFA EWSR1 EXOSC10 EXOSC2 EXOSC4 EXOSC8 EXOSC9 EYA4 EZR FABP5 FADD FAF2 FAHD2A FAIM FAM120A FAM50A FARSA FARSB FASN FASTKD4 FAU FBL FDPS FEN1 FERMT2 FH FHL1 FIP1L1 FKBP1A FKBP3 FKBP4 FLAD1 FLNA FLNB FLOT2 FMR1 FRG1 FSCN1 FUBP1 FUBP3 FUS FXR1 FXR2 G3BP1 G3BP2 GADD45GIP1 GALK1 GANAB GAPDH GAR1 GART GATAD2A GBE1 GCLM GCN1 GDI1 GDI2 GEMIN2 GEMIN4 GEMIN5 GFM1 GFPT1 GINS3 GLMN GLO1 GLRX3 GLUD1 GLUL GLYR1 GMPS GNAS GNB2 GNL3 GPI GPS1 GRB2 GRN GRPEL1 GRSF1 GRWD1 GSPT1 GSTP1 GTF2F1 GTF2I GTF3C3 GTF3C4 GTF3C5 GTPBP1 GTPBP4 GYS1 H1-0 H1-10 H1-2 H2AC11 H2AC18 H2AZ2 H2BC12 H3-3A H3-7 H3C15 H4C1 HACD3 HADHA HADHB HARS1 HAT1 HBS1L HCFC1 HDAC2 HDGF HDLBP HINT1 HK1 HK2 HLTF HMGB1 HMGB2 HMGB3 HMGCS1 HMGN1 HMGN2 HNRNPA0 HNRNPA1 HNRNPA2B1 HNRNPA3 HNRNPAB HNRNPC HNRNPD HNRNPDL HNRNPF HNRNPH1 HNRNPH2 HNRNPH3 HNRNPK HNRNPL HNRNPLL HNRNPM HNRNPR HNRNPU HNRNPUL1 HNRNPUL2 HOXA5 HP1BP3 HSD17B10 HSD17B12 HSD17B4 HSP90AA1 HSP90AB1 HSP90B1 HSPA1A HSPA4 HSPA4L HSPA5 HSPA6 HSPA8 HSPA9 HSPBP1 HSPD1 HSPH1 HTATSF1 IARS1 IFIT5 IFRD1 IGF2BP1 IGF2BP2 IGF2BP3 IGK IGL IK ILF2 ILF3 ILKAP IMMT IMPDH2 IPO4 IPO5 IPO7 IPO9 IQGAP1 JPH2 KARS1 KHDRBS1 KHDRBS3 KHSRP KIF2A KIF5B KLC1 KLF4 KPNA1 KPNA2 KPNA3 KPNA6 KPNB1 KRT6B KTN1 LANCL1 LARP1 LARP4 LARP7 LARS1 LASP1 LBR LDB1 LDHA LDHB LGALS3BP LIN28B LMAN1 LMNA LMNB1 LRPPRC LRRC40 LRRC47 LRRC59 LRRFIP1 LSM11 LSM12 LSM2 LSM3 LSM4 LSM5 LSM8 LTA4H LUC7L LUC7L2 LUC7L3 LYAR LYPLAL1 MACROH2A1 MACROH2A2 MAGED2 MAGOHB MAP4 MAPK1 MAPK3 MAPRE1 MARCKS MAT2A MATR3 MAZ MBD3 MBNL1 MCM2 MCM3 MCM4 MCM5 MCM6 MCM7 MCMBP MCTS1 MDC1 MDH1 MDH2 MDN1 MED23 MEPCE METAP1 METAP2 METTL3 MFAP1 MIF MKI67 MLF2 MMS19 MOB1B MOCS3 MORF4L2 MOV10 MRPL1 MRPL11 MRPL14 MRPL24 MRPL3 MRPL38 MRPL39 MRPL4 MRPL41 MRPL44 MRPL46 MRPL47 MRPL49 MRPL50 MRPL57 MRPS21 MRPS22 MRPS26 MRPS27 MRPS9 MRTO4 MSH2 MSH6 MSI1 MSI2 MSN MT-CO2 MTA2 MTDH MTHFD1 MTPN MTREX MYCBP MYH10 MYH9 MYL6 MYL9 MYO1E NAA10 NAA15 NAA25 NACA NAMPT NANS NAP1L1 NAP1L4 NAPA NARS1 NASP NAT10 NCAPD2 NCAPG NCAPH NCBP1 NCOA5 NDUFS1 NDUFS3 NEFL NEFM NELFB NFS1 NHLRC2 NHP2 NKRF NLE1 NMD3 NME1 NME2 NMT1 NNT NOB1 NOLC1 NONO NOP2 NOP56 NOP58 NOSIP NPEPPS NPM1 NSF NSMCE1 NSUN2 NSUN5 NTMT1 NTPCR NUCLEOLIN NUDC NUDCD2 NUDT16L1 NUDT21 NUFIP2 NUMA1 NUP107 NUP155 NUP205 NUP43 NUP50 NUP93 NUTF2 NXF1 NXT1 NYNRIN OAT OGFR OGT OLA1 OPA1 ORC4 ORC5 OSTF1 OTUB1 PA2G4 PABPC1 PABPC4 PABPN1 PAF1 PAFAH1B1 PAICS PAPOLA PARP1 PCBP1 PCBP2 PCF11 PCID2 PCLAF PCMT1 PCNA PCYT1A PDAP1 PDCD4 PDCD5 PDCD6 PDCD6IP PDCD7 PDE12 PDHB PDIA3 PDIA6 PDLIM1 PDLIM3 PDS5A PDXK PEBP1 PEF1 PEG10 PELO PES1 PFDN1 PFDN2 PFDN5 PFDN6 PFKL PFKP PFN1 PFN2 PGAM1 PGAM5 PGD PGK1 PHAX PHB1 PHB2 PHF3 PHF5A PHF6 PHGDH PHIP PHPT1 PIN1 PIN4 PKM PLEC PLRG1 PLS3 PMM2 PNN POLD1 POLD2 POLDIP3 POLR1C POLR2A POLR2B POLR2C POLR2E POLR2H POLR2I POLR2J POLR3C POP1 PPA1 PPA2 PPHLN1 PPIA PPIB PPIE PPIG PPIH PPIL1 PPIL2 PPIL4 PPM1G PPP1CA PPP1CB PPP1CC PPP1R8 PPP2CA PPP2R1A PPP2R2A PPP2R5D PPP4C PPP5C PPWD1 PQBP1 PRCC PRDX1 PRDX2 PRDX3 PRDX4 PRDX5 PRDX6 PRIM1 PRKCD PRKDC PRMT1 PRMT3 PRMT5 PRPF19 PRPF3 PRPF31 PRPF39 PRPF4 PRPF40A PRPF6 PRPF8 PRRC2A PRRC2C PSIP1 PSMA2 PSMA3 PSMA4 PSMA5 PSMA6 PSMA7 PSMB1 PSMB4 PSMB6 PSMC1 PSMC2 PSMC3 PSMC4 PSMC5 PSMC6 PSMD1 PSMD10 PSMD11 PSMD12 PSMD13 PSMD14 PSMD2 PSMD3 PSMD6 PSME3 PSPC1 PTBP1 PTBP2 PTBP3 PTCD3 PTGES3 PUF60 PUM1 PUM2 PURA PURB PYGL PYM1 QKI QRICH1 RAB10 RAB11A RAB14 RAB1A RAB1B RAB2A RAB35 RAB3GAP2 RAB5C RAB6A RAB7A RAB8A RACK1 RAD23B RAD50 RADX RAE1 RALY RAMAC RAN RANBP1 RANBP2 RANBP3 RANGAP1 RAP1B RARS1 RAVER1 RAVER2 RBBP4 RBBP6 RBBP7 RBBP9 RBFOX2 RBM12 RBM12B RBM14 RBM15 RBM17 RBM22 RBM25 RBM26 RBM3 RBM33 RBM38 RBM39 RBM4 RBM42 RBM45 RBM5 RBM6 RBM7 RBM8A RBMS1 RBMX RBMXL1 RBX1 RCC1 RCC2 RDH11 RDX RECQL RFC1 RFC2 RFC3 RFC4 RFC5 RIF1 RIOX2 RNASEH2B RNASEH2C RNF113A RNF114 RNF2 RNF20 RNF40 RNH1 RNMT RNPS1 RO60 RPA1 RPA2 RPA3 RPL10 RPL10A RPL11 RPL12 RPL13 RPL13A RPL14 RPL15 RPL17 RPL18 RPL18A RPL19 RPL21 RPL22 RPL23 RPL23A RPL24 RPL26 RPL27 RPL27A RPL28 RPL29 RPL3 RPL30 RPL31 RPL32 RPL34 RPL35 RPL35A RPL36 RPL36A RPL37 RPL37A RPL38 RPL4 RPL5 RPL6 RPL7 RPL7A RPL8 RPL9 RPLP0 RPLP1 RPLP2 RPN1 RPN2 RPRD1A RPRD1B RPRD2 RPS10 RPS11 RPS12 RPS13 RPS14 RPS15 RPS15A RPS16 RPS17 RPS18 RPS19 RPS2 RPS20 RPS21 RPS23 RPS24 RPS25 RPS26 RPS27 RPS27A RPS27L RPS28 RPS29 RPS3 RPS3A RPS4X RPS5 RPS6 RPS7 RPS8 RPS9 RPSA RRM1 RSL1D1 RSRC2 RTCA RTCB RTF1 RTRAF RUVBL1 RUVBL2 S100A10 S100A11 SAFB SAMHD1 SAMM50 SAP18 SAR1A SARNP SART1 SART3 SBDS SBSN SCAF11 SCAF4 SCAF8 SCAMP3 SDCBP SDHA SEC13 SEC16A SEC22B SEC23A SEC23B SEC23IP SEC24B SEC24C SEC31A SEC61A1 SEC63 SERBP1 SET SETD2 SF1 SF3A1 SF3A2 SF3A3 SF3B1 SF3B2 SF3B3 SF3B4 SF3B5 SF3B6 SFPQ SFSWAP SFXN1 SFXN4 SHMT2 SIRT1 SKIC8 SKP1 SLC16A1 SLC1A5 SLC25A1 SLC25A10 SLC25A11 SLC25A13 SLC25A3 SLC25A4 SLC25A5 SLC25A6 SLC3A2 SLK SLTM SLU7 SMARCA4 SMARCA5 SMARCC1 SMARCC2 SMARCD2 SMARCE1 SMC1A SMC2 SMC3 SMC4 SMN1 SMNDC1 SMU1 SND1 SNRNP200 SNRNP40 SNRNP70 SNRPA SNRPA1 SNRPB SNRPB2 SNRPC SNRPD1 SNRPD2 SNRPD3 SNRPF SNRPG SNU13 SNW1 SNX3 SNX9 SON SORD SP3 SPCS2 SPECC1 SPTAN1 SPTBN1 SRBD1 SREK1 SRI SRM SRP14 SRP54 SRP68 SRP72 SRP9 SRPRA SRRM1 SRRM2 SRRT SRSF1 SRSF10 SRSF11 SRSF2 SRSF3 SRSF5 SRSF6 SRSF7 SRSF8 SRSF9 SS18 SS18L1 SSB SSBP1 SSRP1 ST13 STAU1 STIP1 STK26 STMN1 STOML2 STRAP STRBP STT3A STT3B STUB1 SUB1 SUGP1 SUGP2 SUGT1 SUMO1 SUMO2 SUPT16H SUPT5H SUPT6H SYMPK SYNCRIP TAF15 TAGLN2 TALDO1 TARDBP TARS1 TBCA TBCB TBCE TBL1XR1 TBL2 TBPL1 TCEA1 TCERG1 TCP1 TECR TES TFAM TFG TFIP11 TFRC THOC1 THOC3 THRAP3 THUMPD1 TIA1 TIAL1 TIGAR TIMM13 TIMM44 TIMM50 TIPRL TKT TLE4 TLN1 TMA16 TMED10 TMPO TMSB4X TNPO1 TNPO3 TOE1 TOMM22 TOMM34 TOP1 TOP2A TOP2B TP53RK TPI1 TPM4 TPR TPT1 TPX2 TRA2A TRA2B TRAP1 TRIM28 TRIP13 TRIR TRMT1 TRMT10C TRMT112 TRMT1L TRMT6 TRMT61A TRNAU1AP TSG101 TSLIG2 TSLIG3A TSLIG3B TSN TSNAX TSR1 TTC9C TTLL12 TUBA1B TUBA1C TUBB TUBB2B TUBB4B TUBB6 TUBB8 TUBG1 TUFM TWF1 TXLNA TXLNG TXN TXNDC17 TXNL1 TXNL4A U2AF1 U2AF2 U2SURP UBA1 UBA2 UBAP2L UBE2I UBE2M UBE2N UBE2S UBE2T UBE3A UBL5 UBTF UBXN7 UCHL1 UFD1 UGDH UHRF1 UPF1 UQCRC1 UQCRC2 UROD USP10 USP11 USP15 USP16 USP39 USP5 USP7 USP9X UTP18 VARS1 VBP1 VCL VCP VDAC1 VDAC2 VDAC3 VIM VIRMA VPS35 VPS4A VRK1 VTA1 WARS1 WBP11 WDR1 WDR12 WDR18 WDR3 WDR33 WDR5 WDR70 WDR77 WDR82 WTAP XAB2 XPA XPO1 XPO5 XPO7 XPOT XRCC5 XRCC6 XRN1 XRN2 XTBD1 YARS1 YBX1 YBX3 YIPF5 YLPM1 YTHDC1 YTHDC2 YTHDF1 YTHDF2 YTHDF3 YWHAB YWHAE YWHAG YWHAH YWHAQ YWHAZ YY1 ZC3H11A ZC3H15 ZC3H4 ZC3HAV1 ZC3HAV1L ZCCHC3 ZCCHC8 ZFR ZMAT2 ZNF207 ZNF326 ZNF346 ZNF384 ZNF598 ZNF622 ZNF638 ZNHIT6 ZRANB2
Column: 12964_2023_1118_MOESM2_ESM.xlsx-Sheet1-Gene-List_forFUNTIONAL
Caption: locus. A Candidate proteins, putatively involved in MICA regulation (full list see Supplement Table S**1**)  Additional file 2

Genes (223): ACSL4 ACTB ACTC1 ACTL6A ACTR1B AGO2 AHCYL2 AIMP2 AKR1A1 ALDOA ANXA2 ANXA5 ARF1 ARHGDIA ATIC ATP5F1A ATP5F1B ATP6V1G2 BOLA2B BPNT1 BRIX1 CA2 CALM2 CBR3 CBX5 CCT2 CCT5 CDK3 CFL1 CKB COPG1 CSNK1A1 CSNK1D CSNK2A3 CTTN CWC15 DCTN2 DDX19A DDX39A DDX3Y DHFR DHX16 DIS3 DISC1 DNAJA1 DYNLL2 DYNLRB2 ECI1 ECPAS EIF1 EIF1AY EIF2S3B EIF3B EIF3CL EIF3H EIF3J EIF4A3 EIF4G2 EIF4H EIF5AL1 ELAVL4 EZR FAHD2B FARSA FERMT2 G3BP1 GALK1 GAPDH GCN1 GLO1 GLUL GLYR1 GNB4 GSTP1 H2AC20 H2AJ H2AZ1 H3-3B H4C8 HNRNPA1 HNRNPA2B1 HNRNPA3 HNRNPD HNRNPF HNRNPH3 HNRNPK HNRNPR HNRNPU HNRNPUL1 HSP90AA1 HSPA1B HSPA4 HSPA5 HSPA8 HSPA9 IK ILKAP IPO5 KIF5B KLC1 LDHA LUC7L3 MCM3 MDH1 MOB1A MRPL12 MRPL57 MRTO4 MSH6 MSN MT-CO2 MYL12B NAA10 NAA15 NAMPT NANS NKRF NME1-NME2 NTMT1 NTPCR NUDC NXT2 OLA1 ORC4 ORC5 PABPC3 PAPOLB PCYT1B PDCD6IP PDIA3 PDLIM1 PDXK PEBP1 PFDN6 PGK1 PHB1 PHGDH PHPT1 PKM PLEC POLR2J3 PPA1 PPIA PPIB PPP1CB PPP2CB PRDX2 PRDX4 PRDX5 PRDX6 PRMT1 PSMA8 PSME3 PTBP3 RAB11B RAB2A RAB35 RAB8B RAP1A RBFOX1 RBM10 RBM24 RBM8A RNASEH2C RNF114 RPL17-C18orf32 RPL24 RPL26L1 RPL36A-HNRNPH2 RPRD1A RPS10-NUDT3 RPS27A RPS4Y2 S100A11 SAR1A SARNP SCAF4 SEC31A SEC61A2 SETSIP SFSWAP SMC2 SMN2 SNRNP40 SNRNP70 SNRPN SORD SRP72 SRSF10 SRSF11 SRSF2 SRSF3 SRSF5 SRSF6 SRSF8 STIP1 STK26 STRBP SUGP1 SUGP2 SUMO3 TKT TLE1 TOMM22 TPI1 TPM3 TPM4 TPX2 TRA2A TRMT112 TRMT61A TUBA4A TUBB4B TUBG2 TXNL1 UBA1 UBE2N UCHL1 VCL WDR1 WDR82 YBX3 YWHAB
Column: 12964_2023_1118_MOESM2_ESM.xlsx-Sheet1-Unnamed_3
Caption: locus. A Candidate proteins, putatively involved in MICA regulation (full list see Supplement Table S**1**)  Additional file 2

Genes (13): ACTA2 ACTG1 GLUL GPR17 H2AC14 H2BC9 HNRNPA1L2 HSPA4 MOB1B POLR2J RBM39 STK24 UBC
Column: 12964_2023_1118_MOESM2_ESM.xlsx-Sheet1-Unnamed_5
Caption: locus. A Candidate proteins, putatively involved in MICA regulation (full list see Supplement Table S**1**)  Additional file 2

Paper: PMC10157933
